Paper: PMC7135884
Source: Rummagene, which extracts columns of genes from supplementary tables. Genes are given as human symbols even where the study used another organism, and not in the table's order.

Column: fimmu-11-00506.nxml--Phagocyte_receptor
Caption: plethora of released “find-me” and membrane-bound “eat-me” signals that are recognized by the phagocytes (**Table 1**)  Expression of phagocytosis-related receptors by microgliaGPR132CX3CR1P2RY6P2RY12BAI1 (ADGRB)TIMD4STAB1STAB2SIRPACD300LBTREM2MERTKAXLTYRO3CD36ITGAMMRC1CLEC7ACD22
Genes (11): ADGRB1, CD22, CD300LB, CD36, CX3CR1, GPR132, MRC1, P2RY12, P2RY6, TIMD4, TREM2

Column: fimmu-11-00506.nxml--Gene
Genes (18): AXL, CD22, CD300LB, CD36, CLEC7A, CX3CR1, GPR132, ITGAM, MERTK, MRC1, P2RY12, P2RY6, SIRPA, STAB1, STAB2, TIMD4, TREM2, TYRO3
